Paper: PMC9814887
Source: Rummagene, which extracts columns of genes from supplementary tables. Genes are given as human symbols even where the study used another organism, and not in the table's order.

Column: 4286168.f2.docx-0-Core_target
Caption: Supplementary Table 2: top 10 targets of PPI  Click here for additional data file
Genes (5): RELA, MAPK1, TNF, IL6, JUN
